Paper: PMC3683009
Gene lists read by software from the paper's tables and supplementary files (Rummagene). Names were converted to human gene symbols, whatever the organism studied; row order is not kept.

Column: pone.0065574.s002.xlsx-Hoja1-Unnamed_2
Caption: described/established clinical and classification criteria [26]–[30]. Clinical findings of these patients are summarized in **Table S2**  Clinical findings of patients. (XLSX)  Click here for additional data file
Genes (6): NMNAT1 ABCA4 RP1 CNGB3 CHM USH2A
